Source: Rummagene, which extracts columns of genes from supplementary tables. Genes are given as human symbols even where the study used another organism, and not in the table's order.

Genes (10): ATF3, BATF, ERG, FOXA1, FOXA2, FOXO1, GATA4, GATA6, IRF3, IRF4
Column: EVA-15-1281-s002.xlsx-Table_S4-Unnamed_2
Caption: for RNA‐Seq samples, except for a liver sample of the wild boar 3 (Table **S1**)  Tables S1–S11  Click here for additional data file

Genes (49): AHR, AKAP19, ANKAR, ARRDC2, ASNSD1, ASS1, ATXN1, B3GNT3, BICD2, CCDC124, DCAF6, DKK1, FAM91A1, FNDC3A, FNDC3B, FUBP3, GPR161, HIBCH, HMCN1, HMCN2, IFI30, IL12RB1, IPPK, KCNMA1, KCNN1, MAST3, MBNL1, MBNL3, MSTN, NUP35, OR11L1, OR14A16, OR6F1, ORMDL1, OSGEPL1, P2RY1, PIK3R2, PMS1, PRDM12, SFT2D2, SLC40A1, SLC5A5, STMN3, TBX19, TIPRL, TKTL1, TKTL2, TMA16, TNFSF10
Column: EVA-15-1281-s002.xlsx-Table_S6-Table_S6_The_detailed_information_of_genes_associated_with_domestication
Caption: for RNA‐Seq samples, except for a liver sample of the wild boar 3 (Table **S1**)  Tables S1–S11  Click here for additional data file

Genes (19): AHR, ARHGAP20, CNBP, COL4A5, CPSF6, CYSLTR1, DAPK2, FBH1, FBN1, MLLT3, MSTN, MUC13, NFATC3, PISD, PMS1, REC114, SFT2D2, SPIRE2, TBX19
Column: EVA-15-1281-s002.xlsx-Table_S6-Unnamed_1
Caption: for RNA‐Seq samples, except for a liver sample of the wild boar 3 (Table **S1**)  Tables S1–S11  Click here for additional data file

Genes (9): ESR1, GNRHR, GSK3A, LEP, MSTN, NMU, PAFAH1B3, PATZ1, TBX19
Column: EVA-15-1281-s002.xlsx-Table_S6-Unnamed_2
Caption: for RNA‐Seq samples, except for a liver sample of the wild boar 3 (Table **S1**)  Tables S1–S11  Click here for additional data file

Genes (62): AHR, AKAP19, ANKAR, ARHGAP20, ARRDC2, ASS1, ATXN1, B3GNT3, BICD2, CCDC124, CNBP, COL4A5, CPSF6, CYSLTR1, DAPK2, DCAF6, ESR1, FAM91A1, FBH1, FBN1, FNDC3A, FNDC3B, FUBP3, GPR161, HIBCH, HMCN1, HMCN2, IFI30, IL12RB1, IPPK, KCNMA1, KCNN1, LEP, MAST3, MBNL1, MBNL3, MLLT3, MSTN, MUC13, NFATC3, NMU, NUP35, OR11L1, ORMDL1, OSGEPL1, P2RY1, PAFAH1B3, PATZ1, PISD, PMS1, PRDM12, REC114, SFT2D2, SLC40A1, SLC5A5, SPIRE2, STMN3, TBX19, TIPRL, TKTL1, TKTL2, TMA16
Column: EVA-15-1281-s002.xlsx-Table_S9-Unnamed_3
Caption: for RNA‐Seq samples, except for a liver sample of the wild boar 3 (Table **S1**)  Tables S1–S11  Click here for additional data file

Genes (8): AHR, ESR1, LEP, MSTN, NMU, P2RY1, PATZ1, TBX19
Column: EVA-15-1281.nxml--Gene
Caption: 78 genes that were reported to be highly associated with domestication (Wu et al., 202**1**)  Representative differential H3K27ac peaks adjacent to domestication‐related genesMSTNTBX19P2RY1AHRESR1PATZ1NMULEP

Paper: PMC9423090
